Paper: PMC2942985
Source: Rummagene, which extracts columns of genes from supplementary tables. Genes are given as human symbols even where the study used another organism, and not in the table's order.

Column: v1.xml-Table_2-Unnamed_0
Genes (7): CCL17 CCL22 CD74 CXCL1 CXCL2 CXCL9 CXCR2
